Paper: PMC12704079
Source: Rummagene, which extracts columns of genes from supplementary tables. Genes are given as human symbols even where the study used another organism, and not in the table's order.

Column: mmc2.docx-0-Target
Genes (13): ACE, APOE, BGLAP, CCL2, COL1A1, FBP1, FN1, GAPDH, IL10, MMP12, MMP14, SLCO2B1, SPP1
